Paper: PMC8557374
Source: Rummagene, which extracts columns of genes from supplementary tables. Genes are given as human symbols even where the study used another organism, and not in the table's order.

Column: lqab096.nxml--Hit_no
Caption: the thirty-five hits sharing similarity with oripLS20 were annotated as a plasmid (see Table **1**)  General features of plasmids containing an oripLS20-like origin of replicationRef§C1C2C3C4C5C6C7C8C9C10C11C12C13C14C15
Genes (10): C12orf57, C2, C3, C4A, C5, C6, C7, C9, PLAC8, SUPT20H
